Source: Rummagene, which extracts columns of genes from supplementary tables. Genes are given as human symbols even where the study used another organism, and not in the table's order.

Genes (113): MYPN, NDRG4, NCAN, RNF123, ACTN3, INHBC, SLC30A8, METTL1, ECE2, ATF1, BUD13, GATM, DDX42, CFB, HLA-A, ZFP90, NALCN, SETD6, BAK1, KCTD15, ERAP1, VAMP1, IL18RAP, PML, BDNF, ZNRF3, TPCN2, RNF114, ACADS, KANSL1, CNOT1, CTSF, RFPL1, KLHDC8B, MRPS18C, CERS2, G6PC2, ZPBP2, CAST, SLC4A7, KLK3, SLC16A9, GZMB, PKLR, IL10, ATP13A2, CDKN2B, LPL, SNCA, CRCT1, CAV2, TRAF1, ICOSLG, NUCKS1, ALDH6A1, GNG4, HCN3, MYH9, HLA-DRA, CRACR2A, GOSR2, NELFE, HOXB2, LMX1B, DDX6, PDE3B, CST9, IKZF1, ADH1B, CD80, MKRN2, MANBA, ERRFI1, SLC12A2, EIF6, TBX5, IPPK, NECTIN2, SERPINH1, CLCN6, PSCA, RNF145, MAPT, TNFRSF9, ZC3H4, VTA1, MAP3K11, LDHA, RFT1, PPID, SLIT2, ATF6, IL17REL, SLC46A3, KCNE4, FTSJ3, TCF21, ACBD4, TCHH, TRIM40, STN1, TRIM10, IREB2, RNF5, ARMC8, SETDB1, CLU, PLAA, FUT2, SMARCD2, FADS1, PHF8, DAB2
Column: supp_gkr414_GWAScatMiRSNPs.xls-GWAScatMiRSNPs-Unnamed_4
Caption: Supplementary Data

Paper: PMC3167593
